Gene lists read by software from the paper's tables and supplementary files (Rummagene). Names were converted to human gene symbols, whatever the organism studied; row order is not kept.

Genes (5): GAPDH NLK SFPQ UPF1 SRSF2
Column: jci-135-188138-s017.pdf-2-NXF1

Paper: PMC12404744
